Gene lists read by software from the paper's tables and supplementary files (Rummagene). Names were converted to human gene symbols, whatever the organism studied; row order is not kept.

Genes (11): KDR, FLT1, CDX2, HDAC3, MSH2, SMARCB1, KRT7, MLH1, HDAC2, KRT19, HDAC1
Column: 1746-1596-8-31.nxml--Table_1
Caption: absent in the rhabdoid component and focally positive only in the glandular component (Figure **1**)  Comparison of immunohistochemical markers between adjacent normal mucosa, tubular adenomas and RCTMarkersCK20CK7CDX2E-cadherinβ-catenina (a)APC (c-ter)p53VimentinCK18CK19CK-PanHDAC1HDAC2HDAC3VEGFR1VEGFR2MLH1MSH2TSINI1

Paper: PMC3640919
